Paper: PMC3102668 (part 7 of 7)
Source: Rummagene, which extracts columns of genes from supplementary tables. Genes are given as human symbols even where the study used another organism, and not in the table's order.

Column: pone.0019774.s014.xls-LR_VS_LT_prenatal-human_Gene
Caption: DE genes were identified during muscle development in LR and LT, respectively (Table 1, **Table S2**)  Summary of differentially expressed (DE) genes identified. (XLS)  Click here for additional data file
Genes (1060): RPN2, EDC4, PSMD4, C20orf96, CWC25, ECI2, MAP4, ANGPTL2, B3GALNT2, PLEKHA1, HDDC3, TIMM8A, NBR1, PLCE1, SLC11A2, R3HDM1, LYST, ARHGEF39, SEH1L, MCCC1, LRCH2, SLC35F5, PTH, NCKIPSD, THUMPD1, EIF4E2, PSMB7, TM9SF1, CXCL12, IGFBP6, FNDC3B, PRPF4, PDCD2, NAXE, SGTA, GPD1L, LTA4H, LIN52, HNRNPK, UBA3, VPS41, RAB2B, TRIM38, TNNI2, WDR83, ARHGEF11, PROCR, SUGP1, SRPRB, ORC4, KIAA0232, KCNMA1, MSRB1, HNRNPUL1, MRPL12, TGIF1, TLE1, ATF6B, TMEM43, DNTTIP2, RAB1B, TENT2, TSPYL1, TRADD, FCHSD2, ZMYM4, SLC66A1, GEMIN5, LSM6, ATP11C, RCOR1, SLC31A2, EEA1, AP5M1, PITPNC1, B4GALT1, FHOD1, APP, POLR2H, DECR2, TBC1D23, SGPP1, ANKMY2, ACAT1, SETX, EFCAB11, SERGEF, ARF3, SCD, SLC25A46, ACBD4, NCOA2, M6PR, CHIC2, RLIM, CDK5RAP1, IFNGR1, DENR, CCDC8, BABAM2, CUTA, FCHO1, FGFR1OP2, HSP90AA1, CDC23, UCP2, ACBD3, OXCT1, DLK1, NEMF, TMF1, KPNA1, RMDN1, COG8, COX4I1, PHF6, BAP1, AKAP12, CCNY, SP140, POLR3B, THOP1, ENTREP1, GANAB, PRUNE1, RPS6KA5, MSRB2, PPP1R1B, CHTOP, HEBP2, HSPA5, UBE2L3, UBE2R2, CLN8, PIK3C3, RAB9A, PAOX, DLST, ADIPOQ, USP40, TBK1, EIF4H, AMN1, ADSS2, SYPL1, FECH, DNAJC2, SEC23B, CWC22, SLC4A2, RARB, HIF1A, NONO, SPRY1, L2HGDH, KIFAP3, HVCN1, MTHFS, CRBN, PAPOLA, ZNF154, DHX35, SLC39A1, CCT5, MKLN1, HNRNPC, ZNF219, PHF11, SF3B2, TPM3, BLZF1, EIF3I, IFT57, MYH3, LATS1, FARSB, RB1CC1, XPO1, PEX11A, SUDS3, NME1-NME2, NPC1, CAPNS1, PBRM1, RSRC1, P2RY1, IFT80, EOGT, IRF2BP1, RING1, MED27, FEZ1, C1QBP, PPP3CA, CCDC62, GSKIP, BTAF1, TMEM70, DPYD, RAF1, SCO1, HSD11B1, LMBR1, B4GALT5, PSIP1, RIDA, CCNJ, FKBP14, GNAS, RARRES1, ANP32E, RPL36, TMEM219, GLUL, TSPAN9, SAP30, OPTN, ING3, ENTREP3, NOTCH2, ACTR1A, RPL35, ENG, SLC25A24, PTCD2, SEL1L, RBCK1, PCYT2, ITPRID2, CLDN10, PPP4R3B, NGLY1, PREP, WDR48, NOP53, VIPAS39, PTH1R, NNT, FAM174B, PTGR1, HSPE1, POLE3, DOCK9, ARF4, CHKB, BRD3, SRPRA, SNX3, RBM5, SAR1B, TFRC, COQ9, ZW10, DCUN1D1, TBX15, SHROOM3, MEF2A, PIGU, RNF114, CHRNA1, MICU2, VPS25, PLXNB1, ARHGEF3, ATP6V0E1, GAS2L3, ZBTB10, FADS3, PRKCI, HK2, PGBD1, CDK6, ACSF2, GEMIN6, FAT1, DYNC1I2, YME1L1, ATP2A2, ATXN10, PPP2CB, UPRT, ING2, SYNRG, RAB3GAP2, CTNNA1, TYW1, NFKB1, OGT, STK3, ZNF134, RPLP0, TNKS2, PALM, UBE3A, CHST14, EMC3, TRAK1, CDO1, USP7, SCAP, NAA38, NUB1, POMC, ZNF516, RANBP9, ABCC5, KATNA1, CCDC92, CYBRD1, GNAI3, TIMM22, POMP, RBFA, IFNAR1, MTAP, GPC3, COA5, NUDT16, ARRB1, RDX, SLC44A1, LARP4B, CHMP1B, RFK, ABCF1, LAMP2, RARG, GUCY1A1, RO60, GOT2, GOPC, SLC25A38, IDE, STAG2, CCNI, GATC, GNAI1, WRNIP1, GPAM, ABR, RWDD3, TUBGCP3, MICAL1, ARPC2, KDR, SWAP70, SND1, USP24, CRIM1, IL6ST, NEB, TSPAN31, RWDD1, TIMM9, PTPRF, ROR2, PRR14L, HADHA, LARP4, USP39, CDKN2C, WASF2, ZNF140, HAPLN3, TCEA1, FIRRM, WDR41, MRPS9, TBC1D10B, XPNPEP1, HSD3B2, KLF10, RAB4A, FZD6, ZDHHC9, FANCG, MTMR14, NDUFV2, HMGB2, ABCA1, CEP78, ACVR2A, RAI14, TMED4, CERS6, LIN54, RPS19, FILIP1L, OLFM1, RNF135, FABP3, THOC7, GARNL3, FBXO33, RAD21, NUP153, MYL1, TEK, C1orf174, IQSEC1, CDC123, ANAPC7, FIS1, CLTC, TPRKB, ARID5B, SDHAF1, COPS8, TMEM203, NAA25, ATP2B4, EXT1, RPUSD1, KLHL7, USP14, C6orf89, FSCN1, KIF13A, PCF11, ZDHHC3, MAP1S, OXR1, GPRC5A, DDHD2, TRUB2, ABI1, CBX5, BACC1, SLC25A12, TPMT, SEMA6D, SCAMP1, FHL1, PAIP1, ACAD11, UNC45B, TXNIP, HES6, SLC27A3, SLC71A2, EXOSC5, FAHD1, APH1A, NDN, PEX19, NUS1, IREB2, PLAAT3, TJP1, NOL10, MTR, LIMA1, PTPRG, SMAD4, AP3D1, CLCN5, AP1B1, RBL1, DLD, RARS1, MOCS2, CUL4A, ZNF22, SLC25A43, PCSK1N, SGK1, PDZD8, CAPN2, BMPR1A, ASB6, SRP72, TMED10, GGNBP2, ICAM1, POGLUT1, UQCC1, CASQ2, HPS1, LRPPRC, CASP6, GCDH, MRPL21, INKA2, EIPR1, LRRK2, ZRANB2, SPRYD3, SLC2A4RG, CUL5, NAE1, INSR, CLPB, MEX3C, HECTD1, B3GAT3, TMEM248, NAPRT, SFXN1, TNFRSF13B, GCNT1, PTCD3, HYAL2, SCARB2, TMEM59, THG1L, ITGA6, TKFC, ARHGEF7, SETD3, SCAND1, RNPC3, PSMD10, ZNF7, ERP44, IAH1, TXNRD1, ZC3H13, CCSER2, GLB1, OSBPL2, VPS35L, SPIN1, CSNK1A1, PABPC4, HSBP1, SHISA5, HADH, CDH13, MYLK, HYAL3, RAB5IF, CABIN1, FAM151B, CELF2, DUSP11, LSG1, CYYR1, PDHB, ZC3HC1, UBR5, GUCY1B1, IDH3B, AMACR, VEGFD, RALGAPB, MRPS30, ZSCAN9, PLSCR1, SMC3, PLK2, DDR1, ADNP, CCDC51, PDS5B, MTERF3, SUMO2, CD164, PEX2, SS18L1, ADAMTS12, GPS1, CAST, WDR5, TEAD1, WHAMM, IMPACT, GMPR2, RAD17, APRT, ETV1, RNF10, SNRNP35, ADAM10, VCL, MAPK9, SLC19A1, PEMT, MEN1, DDHD1, GOLGA4, CENPQ, PRXL2C, KIAA1191, DMXL2, NR3C1, INTS12, STIP1, DHX9, EFTUD2, TOP2A, ATP6V1G1, MED23, LYN, CIAO3, STAM2, YY1, MTHFD1, ACOT13, SLC20A1, PLCB4, ELP2, MSTN, MAN1A1, WASHC3, MRPL48, CHCHD3, MAN1B1, WDR3, RANGAP1, STX7, ID2, ETNK1, NAAA, SCYL3, RNASEH2B, PSMD7, HACL1, GMNN, CLIP1, FASTKD4, HSPA13, COQ6, MTUS2, TRAF6, H2AZ1, HINT3, NKAP, ACAD10, TIMM50, SLC7A1, MRPL22, C5orf34, SAFB2, CEP20, ING4, ITGB1, TPM2, ZNF770, CDK19, TOP1, PAK1, AARS2, LDB1, STOM, VPS72, AP3M1, CDKN3, CMAS, CEP63, BAD, MAGOHB, RHOC, EFNA1, CDC40, IFNAR2, MAPK8, SLC29A1, PLCD4, KPTN, CUL1, H2AJ, RXYLT1, BMPR2, BRF2, ZDHHC20, BCL2L15, FRRS1, TMEM47, TGFBR1, USP30, FLNB, PTDSS1, NDUFAB1, PARL, RRBP1, F3, EIF2A, SLC39A9, CHMP5, DCAF6, CYP2J2, COPS2, MAGOH, TMEM127, RNPS1, SERHL2, KAT7, GADD45G, ATMIN, TEX10, G3BP1, BTBD7, MATR3, RPS20, PLEKHA8, NMNAT1, FN1, CAPRIN1, TMED7, ID1, SMC4, MAP3K7, EPB41, CYFIP1, PYGL, PLOD2, PIGC, PTPRR, MET, PITPNB, MORC3, CS, EMP1, TMEM184C, RPL22, HSPBP1, ATP6AP2, PROS1, CA9, DDX49, ATP6V1A, STX12, FZD4, RRAGC, APOOL, CLIC2, TMEM242, LRRC57, PMVK, ATP6V1F, ZFAND1, VDAC3, SELENOW, PIGN, GEM, TBCC, LRP12, MRPS2, DSN1, TMEM126B, YIPF5, PI4KA, CCPG1, OAZ1, PAFAH1B1, TET1, VCP, ACD, TBCB, SH3TC1, UBN1, ARV1, KLF6, NDUFA10, MYOD1, ATP5IF1, MAPK6, NCAPH, TMEM80, VSIG10, ACIN1, ZFAND5, ARL8B, ARHGAP35, KLC4, FBRSL1, SLC37A4, TMX1, DNAJB6, RUFY2, DLG1, IL13RA1, SLU7, TXN2, NME3, EGLN2, CDCA3, ICE2, NARF, KLHL22, MAP2K1, CD14, EWSR1, SNRPD1, AKIRIN2, TAF2, ANO10, STAB1, CD47, WARS2, CFH, STK17B, SEC11C, QTMAN, EIF2B5, N4BP1, NDUFAF1, ALDH1A3, AHCYL2, OAZ3, TSPAN7, VGLL4, CPSF3, ESD, THY1, PSMD5, EYA4, POFUT1, MTHFD2, CLCN3, KLHL28, MCTS1, ZRANB1, UBA5, SAMD4A, RIOK3, MED24, SF3B1, DEF6, PDGFD, FKBP9, ARHGAP45, PHKA2, FOXO4, PCMTD1, PDE3A, COX7C, SLC25A30, SH3GL1, PACSIN3, TRIP12, SLC38A2, ALG10B, PREB, CDC42BPA, CCDC18, U2AF1, GBF1, AP4S1, NID2, CREG1, FAM81A, MIA2, ANGPTL1, DCAF13, ZNF34, LRP2BP, ACTR10, USP9X, CACNA2D1, HIPK1, SQLE, LPAR1, ANKRD28, HMOX1, TTC28, PPOX, DBN1, R3HDM2, PDLIM7, UBE2J2, AGA, USB1, ZFP36L1, WDR43, SERPING1, GPI, SNRPC, HECTD4, VLDLR, SON, ADAMTS20, FDFT1, MSN, FERMT2, SMG5, SAT1, SMYD2, TCF7L2, SGMS1, PTPN11, CAPZB, ADAM9, STAT2, REEP3, AP3B1, PDE4A, ACTR2, GSN, ERO1A, ATF4, RFC5, WDSUB1, RELA, SLC38A6, IGDCC4, POLR3F, UGCG, PRDX5, UBE2W, SLC30A6, NFIA, PPP6R3, LRRC39, C1QA, BARD1, DPP4, MTARC2, GRIA3, GPATCH3, DTNB, HMGB1, FRS2, BRAP, C4orf46, DPH3, CBR4, HPS5, SMARCA5, CYTH2, SRRT, ZHX1, LEPROT, COPB1, RABAC1, IFT54, CALCOCO2, GGH, APPL1, TES, FANCM, CAND1, PISD, RANBP2, MACROH2A1, CHD3, ZNF322, PTPN1, URB2, ESYT2, GSAP, AIG1, MRPL32, ACYP1, GIN1, TSTD2, ACAD8, HARS2, TDP2, DDX39A, GABARAPL1, POT1, PDCD7, MED30, IPCEF1, ECHDC2, GASK1B, NME6, SENP5, OSR2, SNX7, RILPL2, TM2D2, SENP1, CAB39, HEATR1, ZNF451, CALCOCO1, PHB1, SCN7A, CFAP210, GPN2, KXD1, UBFD1, CRK, SPTBN1, RRS1, LYPLAL1, PARP8, CMTM7, CIBAR1, SAMHD1, PLAA, STAT1, POC1A, HSPH1, HDLBP, CD81, MAPK1IP1L, MFSD11, GET1, ALKBH5, NSMCE4A, RAB8B, NFX1, ATOSA, SEC24A, MEAF6, EIF3L, RAD23B, SECISBP2, USP16, CFDP1, EEF1AKMT1, CALCRL, PRMT1, ERG, PIP4K2A, HARS1, TPT1, MFF, OGDH, SYAP1, COQ4, PPHLN1, PGM2, FYN, RAMP2, TMEM68, IBTK, SPARC, GRPEL1, PTPN21, NSF, SNTB2, POGZ, KHDRBS1, ITGB1BP2, CYRIB, COPS6, C1QB, PHKA1, MSMO1, PKD2, SBDS, LSM12, PLCL2, FKBP8, RCCD1, MLX, AK2, SLC16A1, BOP1, TAX1BP1, SLC33A2, AIF1, POFUT4, COPS7B, ATF6, COMMD6, PRKG1, SLC8B1, BAZ2A, RFTN2, CDC25B, FOXJ3, MGST1, ELP1, WDR46, COL6A1

Column: pone.0019774.s014.xls-LR_VS_LT_postnatal-human_Gene
Genes (77): NCOA6, MYCBP, CASQ2, CALCOCO1, SLC30A6, CELF2, POGLUT1, C1GALT1C1, PTK2, AMN1, CPSF7, CPSF3, PARP4, TST, TMEM168, OGT, PITPNB, ARL6IP5, ADIRF, EMP1, MTARC2, HNRNPC, GET1, CELA2A, CSPP1, USP24, TIMCC, SLC31A2, RXYLT1, BCAR3, MCTS1, MTF1, PTGES3, MYBPH, CDC37L1, MRPL48, PBRM1, PALMD, ZNF322, CYP27A1, CHMP1B, LRRC75B, ACOT13, INPP5A, OXCT1, DEF6, TSPAN7, TRUB2, ZDHHC8, COA5, ALDH6A1, DAG1, UQCC1, ANP32E, LTA4H, GPS1, STK16, ELP4, CCDC71, STXBP6, CFDP1, AKR1B1, MED12, IBTK, MSRB2, TFRC, EXOSC7, PLRG1, RAD21, ACTR6, TM9SF3, MAP3K20, CCDC34, ATP6V0E1, MIMS2, LCMT1, IL3RA

Column: pone.0019774.s014.xls-LR_VS_LT_ten_stages-human_Gene
Genes (167): ING4, TXNRD1, SGPP1, GPS1, HSPH1, CLPB, AKR1B1, ALDH6A1, IPCEF1, MRPS11, SETD7, BMAL1, LIN54, HK2, COPS8, STX7, ECI2, STAU2, DLD, VLDLR, DPYD, CREG1, OSBPL2, PIP4K2A, CALCOCO1, GET1, LRRC39, TMEM126B, STRAP, SLC44A1, CYYR1, NFKB1, FZD6, FARSB, MICU2, CHCHD3, ARRB1, RPL35, TFRC, FAHD1, UQCC1, NEB, PPHLN1, COPS2, STAT1, GPD1L, PPM1A, CZIB, AMACR, SNRPF, WARS2, CYP27A1, HSPE1, CUL1, AHCYL2, PPP2R3A, FIS1, COA5, CYRIB, RILPL2, ICAM1, YME1L1, PBX1, RAD23B, IL3RA, ESD, SLC25A46, SPARC, NFX1, PRUNE1, EIF2B5, EMP1, CUL5, ECHDC2, SUDS3, MRPL21, EYA4, CCPG1, CAB39, TMBIM6, TRUB2, SCO1, LSG1, GOLGA4, RNF10, GORASP2, HSD11B1, PMVK, CLCN3, TSPAN7, VCP, MCTS1, FGGY, CCSER2, CHMP1B, TRIP12, QTMAN, HINT3, SCAMP1, CIAO3, ATP6V1A, THUMPD1, SETD3, PTGES3, TIMM22, ARHGAP45, HARS1, TSTD2, SON, MRPL48, MTHFS, PARL, TST, OXCT1, TTI1, PIGN, P4HA1, RPLP0, PDLIM5, RPN2, NAXE, SLC30A6, HIF1AN, LTA4H, MIA2, ATP6V0E1, CACNA2D1, CPSF3, CDKN2C, GEMIN5, TRAK1, PLAA, CFDP1, PPP3CA, CDC123, HACL1, RXYLT1, CELF2, WHAMM, CCT5, SGTA, AQP3, CMPK1, USP24, PTGR1, MAP3K20, ANP32E, CAPN2, IMP3, ENTREP1, ATP6V1F, M6PR, PSMD7, RARRES1, WDR43, RUFY2, KLHL7, LIN52, USP53, PAK1, POMP, UPRT, HNRNPC, HEBP1, ABI1, MRPL22, PTPN21
